Paper: PMC12547926
Source: Rummagene, which extracts columns of genes from supplementary tables. Genes are given as human symbols even where the study used another organism, and not in the table's order.

Column: mmc3.xlsx-S_Table_10-Table_S10_List_of_associated_genes_P_0_05_across_exposures_using_the_ADABF_approach
Genes (1226): ABCB1, ABCG2, ABCG8, ABL2, ABLIM1, ACACA, ACBD6, ACSL3, ACSM3, ACTL6B, ADA, ADAM12, ADAM8, ADAMTS16, ADAMTS20, ADAMTS8, ADAMTSL1, ADK, AEBP2, AGAP2, AGBL1, AGMO, AGO1, AGO3, AGO4, AHR, AHRR, AIFM2, AK4, AK5, AKAP13, AKAP6, AKR1C3, AKR1C4, ALAD, ALCAM, ALDH1A1, ALDH1A2, ALDH9A1, ALK, ALOXE3, ALPL, AMBRA1, AMPH, ANK3, ANKS1B, ANO10, ANO4, ANXA1, AP1S1, AP2A1, AP2A2, AP2B1, AP4M1, APEX1, APIP, APOE, APP, AQP3, ARAP2, ARFGAP2, ARG1, ARHGAP1, ARHGAP15, ARHGAP24, ARHGEF10, ARHGEF10L, ARHGEF16, ARHGEF2, ARHGEF26, ARHGEF3, ARL2, ARL5B, ARNT2, ARPC4, ARRB1, ASAP1, ASB3, ASB8, ASF1A, ASIC2, ATF2, ATF6, ATG13, ATP10A, ATP1B3, ATP6V1B1, ATP6V1C2, ATPAF1, AUTS2, AVP, B3GAT1, B4GALT5, BAIAP2L1, BCL2L1, BCL2L14, BCR, BECN1, BHMT2, BLK, BLVRB, BMAL1, BMI1, BMPR1B, BPGM, BRAF, BRI3, BST2, BTBD9, BTF3, BTG2, BTLA, BTRC, C1GALT1, C2, C3, C4A, C4B, C4BPA, C6, C8B, CABLES1, CACNA1A, CACNA1C, CACNA1D, CACNA1G, CACNA2D3, CACNB2, CACNG4, CACYBP, CADM1, CADM3, CALCRL, CALM3, CALML6, CAMK1, CAMK1D, CAMK2G, CASC3, CASP5, CASP7, CAT, CAV1, CBX1, CCDC6, CCL14, CCL15, CCL16, CCL23, CCL5, CCNB2, CCNG2, CCNT2, CCR4, CCS, CD2, CD40, CD47, CD55, CD59, CD70, CD80, CD82, CD96, CDC25C, CDCA5, CDH12, CDH13, CDH18, CDH23, CDH4, CDH5, CDK11B, CDK4, CDK6, CDK7, CDKN1C, CDKN2C, CENPF, CERS6, CFB, CFHR2, CFHR4, CGB5, CGB8, CGNL1, CHN2, CHP2, CHRM3, CHRM4, CHST11, CHST4, CKAP5, CLASP1, CLCA1, CLCA4, CLCF1, CLDN11, CLDN15, CLIP2, CLOCK, CNTF, CNTN4, CNTN5, CNTN6, CNTNAP2, COL11A1, COL14A1, COL21A1, COL22A1, COL23A1, COL24A1, COL25A1, COL2A1, COL4A1, COL4A2, COL4A3, COL5A3, COL8A1, COPS8, CORIN, COX4I2, COX6B2, COXFA4, CP, CPA3, CPNE3, CPSF3, CPSF4, CPSF7, CR2, CREB3L1, CREB5, CREBBP, CRH, CRIM1, CRIPTO, CSF2RB, CSNK1A1L, CSNK2A1, CSNK2B, CSPG4, CSRP1, CST6, CTDSP2, CTNNA2, CTNNA3, CTNND2, CTSB, CTSF, CTSL, CX3CR1, CXCL1, CXCL5, CXCL6, CYCS, CYP11A1, CYP21A2, CYP24A1, CYP26B1, CYP27B1, CYP27C1, CYP2B6, CYP2E1, CYP2R1, CYP2U1, CYP4B1, CYP8B1, CYTH4, DAB1, DAPK2, DAXX, DAZL, DBNL, DCC, DCLK1, DCTN4, DDB2, DDC, DEK, DENND6B, DFFB, DGCR8, DGKB, DGKZ, DISC1, DKK1, DLC1, DLG2, DLGAP1, DMRT1, DNAJA2, DNM3, DOCK1, DOCK10, DOCK2, DOCK4, DOCK8, DOHH, DPH3, DPH7, DSCAM, DSCAML1, DTX4, E2F2, E2F8, EARS2, EFNA1, EFNA3, EFNA4, EFNA5, EFTUD2, EGFR, EGLN3, EHD1, EHMT1, EIF2S2, EIF3E, EIF4EBP2, EIF5A2, ELMO1, ELOVL3, ELOVL4, ELOVL5, ELP3, EPB41L4B, EPHA8, EPHB1, EPHB4, EPHB6, EPHX1, EPO, ERBB4, ERC1, ERLEC1, ESCO2, ESPL1, ESR1, ESRRG, ETS1, ETS2, EXOC2, EXOC3, F10, F13A1, F13B, F3, FADS1, FADS2, FAF1, FAM120A, FAM20C, FAU, FBN2, FBXL15, FBXL16, FCN2, FFAR4, FGA, FGF1, FGF12, FGF14, FGF3, FGF7, FGFR1OP2, FGG, FHIT, FIP1L1, FKBP6, FLI1, FMO1, FMO4, FMOD, FNTB, FOLR3, FOS, FOXD1, FOXN3, FOXO3, FPR3, FRZB, FTMT, FUZ, FZD1, FZD3, FZR1, G0S2, GAB1, GABBR2, GABRA1, GABRB1, GABRG2, GADD45A, GALNT1, GALNT12, GALNT13, GALNT15, GALNT18, GALNT3, GALNT6, GALNTL6, GALR1, GALR2, GAPDH, GCA, GDF5, GFAP, GGT1, GH1, GHR, GJD3, GLI3, GLRA1, GLRA3, GMDS, GNB2, GNG5, GNLY, GOT1, GP5, GPC2, GPC5, GPC6, GPI, GPR156, GPR31, GPX2, GRB10, GRIA2, GRID1, GRID2, GRIK2, GRIK4, GRIN2A, GRIN2B, GRIP1, GRM7, GRM8, GRN, GSTK1, GSTM1, GSTO1, GTF2IRD1, GUCA1A, GUCA1B, GUSB, HADHA, HADHB, HCRTR2, HCST, HDAC3, HDAC4, HDAC9, HECTD2, HECW1, HES7, HHAT, HJURP, HLA-B, HLA-C, HLA-DMA, HLA-DMB, HLA-DOA, HLA-DPA1, HLA-DPB1, HLA-DQB1, HLA-DRA, HLA-DRB1, HLA-E, HLCS, HMGA1, HMGB2, HOXD11, HPN, HRC, HS3ST2, HS3ST4, HS3ST5, HS6ST3, HSD17B3, HSD3B1, HSPA1A, HSPA1B, HSPA1L, HSPA4, HTR2B, HTRA1, ID1, IFIH1, IFNAR1, IFNB1, IFNG, IFNL1, IFNL2, IGF1R, IGSF9B, IL12B, IL17A, IL1RN, IL20RA, IL22RA1, IL23R, IL26, IL36RN, IL38, IL7, IL9, INPP4B, INSR, IPO5, IRF3, ITGA6, ITGA8, ITGA9, ITGAX, ITPR1, ITPR2, JAK1, KALRN, KANK1, KAT6B, KAZN, KCNAB2, KCNB2, KCND3, KCNE4, KCNIP1, KCNIP4, KCNK2, KCNK6, KCNMA1, KCNQ1, KCNQ3, KCNS3, KDM4C, KIAA1549, KIF16B, KIF18B, KIF24, KIF26B, KIF5A, KIRREL3, KIT, KLF4, KLHDC3, KLK1, KLK7, KLK8, KLKB1, KPNA7, KRT23, KRT38, KRT39, KRT40, KRT71, KRT72, KRT74, KRT8, KRT83, KRT86, KRTAP1-5, KRTAP10-10, KRTAP10-4, KRTAP10-9, KRTAP12-1, KRTAP12-2, KRTAP3-2, KRTAP3-3, KRTAP5-6, KRTAP8-1, KSR2, LAMA1, LAT, LCK, LDHB, LDLR, LEPR, LFNG, LGR5, LILRA1, LILRA2, LILRB1, LIMS1, LIN7B, LIPK, LIPN, LMF1, LMO7, LOXL1, LPAR2, LRAT, LRFN4, LRP2, LRP4, LRPPRC, LRRC4C, LRRC59, LRRC8C, LRRFIP1, LRRK2, LRRTM4, LSAMP, LSM10, LTBP1, MAD1L1, MADCAM1, MADD, MAFB, MAGI1, MAGI2, MAML2, MAP1LC3A, MAP2K4, MAPK1, MAPK10, MAPK9, MARCKSL1, MAT1A, MBOAT7, MCM9, MCOLN2, MCPH1, MDH1, MDK, MECOM, MED25, MED27, MED6, MED7, MEF2C, MEPCE, MET, MGAM, MGAT3, MGAT5, MGST2, MICA, MIOS, MIS18A, MLLT3, MOBP, MOGAT3, MRGPRX2, MSL1, MSX2, MT1A, MT1B, MT1F, MT1G, MT1H, MT1M, MT1X, MT4, MTMR10, MUC16, MVB12A, MYBBP1A, MYBPC3, MYC, MYLK3, MYO10, MYO3B, MYRIP, NAT1, NAV3, NBEA, NCALD, NCAM2, NCAPG, NCOR2, NDST2, NDUFA10, NDUFA3, NDUFA8, NDUFAB1, NDUFB2, NDUFB7, NDUFB9, NDUFS1, NDUFS3, NDUFV1, NEDD4, NEDD4L, NEGR1, NEURL1B, NFE2L2, NFKB2, NFYC, NGFR, NHSL1, NIPAL1, NIT2, NLGN1, NMT2, NMU, NOD2, NODAL, NOS2, NOTCH2, NOTCH3, NOTCH4, NOX3, NPC1, NPFFR2, NPHP4, NQO1, NR1H3, NRCAM, NRG1, NRG3, NRXN1, NRXN3, NTM, NTNG2, NTRK1, NUAK1, NUDT2, NUMB, NUP155, NUP54, OAS1, OAS2, OAS3, OGG1, OPCML, OPRM1, OR10G2, OR11L1, OR14I1, OR1J2, OR1J4, OR1L8, OR1N1, OR1N2, OR2G2, OR2G3, OR2L2, OR2L3, OR2T2, OR2T27, OR4D1, OR4D9, OR4E2, OR4K17, OR4N5, OR51A2, OR51A4, OR51A7, OR51B5, OR51B6, OR51E2, OR51F1, OR51F2, OR51G1, OR51G2, OR51L1, OR51S1, OR51T1, OR52A5, OR52D1, OR52E2, OR52E4, OR52E6, OR52E8, OR52J3, OR52N1, OR52N2, OR52N5, OR52R1, OR6B2, OR6B3, OR6C70, OR6C75, OR6Y1, OR7C1, ORC6, ORM1, ORM2, ORMDL1, OSBPL10, OSCAR, OTOA, PABPC1, PACSIN3, PAK4, PAPPA2, PARP1, PARVA, PARVB, PAX2, PAX5, PAX8, PC, PCDH15, PCLO, PCMT1, PCNA, PCNT, PCSK5, PCSK6, PDCD1LG2, PDE10A, PDE11A, PDE1C, PDE4D, PDE8A, PDGFC, PDGFD, PDGFRA, PDGFRB, PDHX, PDIA6, PDS5A, PDX1, PEBP1, PECR, PERP, PF4, PF4V1, PFKM, PGLYRP2, PGM2L1, PGM5, PGR, PHF21A, PHGDH, PIAS1, PIK3CG, PILRA, PILRB, PIP4K2C, PIP5K1C, PITX2, PKIG, PKLR, PKP1, PKP4, PLA2G2C, PLA2G2F, PLA2G4A, PLA2G4C, PLA2G4D, PLA2G4E, PLA2G4F, PLA2G7, PLAT, PLCB1, PLCG2, PLEKHA1, PLEKHA5, PLEKHG1, PLEKHG4, PLG, PLOD3, PLXNB2, PNOC, POMGNT1, PON1, PON2, POU5F1, PPA1, PPARD, PPARGC1A, PPBP, PPFIA3, PPIL2, PPL, PPM1F, PPP1R13B, PPP1R14A, PPP2CA, PPP2R1A, PPP2R5B, PPP3CA, PPP3R1, PPP6C, PRB1, PRDM1, PRDM16, PREB, PREX2, PRKAA1, PRKAG2, PRKAR2B, PRKCA, PRKCE, PRKCH, PRKD1, PRKG1, PROM1, PRPS1L1, PSD, PSD3, PSG1, PSMA2, PSMB3, PSMC2, PSMC5, PSMD1, PSMD11, PSMD13, PSMD14, PSMD4, PSMD5, PSMD8, PSME3, PTGS2, PTH2R, PTK2B, PTPMT1, PTPRD, PTPRM, PTPRN2, PTPRO, PTPRS, PTPRT, PUM2, RAB11FIP2, RAB15, RAB40C, RABEPK, RAD51, RAD51B, RAD51D, RAET1E, RAF1, RAG2, RAN, RARA, RARB, RASGRP4, RB1, RBBP8, RBFOX1, RBL2, RBP7, RBPJ, RCE1, RDH8, RELN, RFFL, RFXANK, RGL2, RGS17, RGS6, RGS7, RHOBTB2, RHOT2, RIGI, RIN3, RNF182, ROBO1, ROBO2, ROCK1, ROR2, RORA, RPL22L1, RPL37A, RPS18, RPS20, RPS6KA2, RPS9, RPTOR, RSPO2, RSU1, RUNX1, RUNX1T1, RUNX3, RXFP4, RYR2, RYR3, S100A7, S100A9, SACM1L, SAE1, SALL1, SAP30, SCLY, SCMH1, SCN2B, SCN4B, SCOC, SCUBE1, SDC1, SDHA, SDHD, SDK1, SDK2, SEC11C, SEC24C, SELL, SEMA3A, SEMA3E, SEMA5A, SENP1, SERPINB10, SERPINB12, SERPINB3, SERPINB9, SERPINE1, SERPING1, SFN, SGCD, SGCG, SGK1, SH3BGRL3, SH3GL3, SHANK2, SHC2, SHC3, SIGLEC11, SIX4, SKP1, SLC12A2, SLC13A2, SLC17A8, SLC20A2, SLC25A12, SLC27A6, SLC29A3, SLC2A13, SLC34A3, SLC36A4, SLC3A2, SLC4A1, SLC5A9, SLC67A1, SLC8A1, SLC9A4, SLC9A9, SLCO1B1, SLIT3, SMARCA4, SMARCB1, SMC3, SMPD2, SMYD3, SOAT1, SOSTDC1, SOX13, SOX5, SP3, SPHKAP, SPI1, SPINK13, SPINK5, SPINT2, SPOCK3, SPRED2, SPRED3, SPTBN2, SRGAP2, SRGAP3, SSR1, ST6GALNAC3, STAG3, STAM2, STAMBP, STARD5, STAT1, STAT3, STAT5A, STAT5B, STUB1, STX2, STXBP1, SUCLA2, SUGT1, SULT6B1, SUMF1, SYK, SYN3, SYNE1, SYNGAP1, SYNPO, SYVN1, TADA3, TAF6, TAGLN, TAPBP, TARM1, TAS2R14, TAS2R19, TAS2R20, TAS2R30, TAS2R31, TAS2R41, TAS2R42, TAS2R43, TAS2R46, TAS2R50, TBC1D1, TBK1, TCF12, TCF7, TESK1, TFPI, TFPT, TFR2, TGFBR3, TGIF2, TGS1, THRB, THSD1, THSD4, THSD7A, THSD7B, TIAM1, TIAM2, TJP1, TLL1, TLR5, TM7SF2, TMEM179B, TMEM216, TNFRSF13B, TNFSF10, TNIK, TNR, TOP2A, TP53BP2, TP63, TPX2, TRADD, TRAF1, TRAPPC9, TREM2, TREML1, TRIM37, TRIM50, TRPM3, TRPV5, TRPV6, TSC2, TSPO, TTLL3, TUBGCP2, TUSC3, TXNDC5, TYROBP, UBE2E3, UBE2F, UBE2H, UBE2L6, UBE3A, UBE4B, UBOX5, UBXN11, UCN, UCP1, UGT1A1, UGT1A10, UGT1A3, UGT1A4, UGT1A5, UGT1A6, UGT1A7, UGT1A8, UGT1A9, UGT8, ULBP3, ULK1, UNC5C, UNG, UPP2, UQCRQ, USF1, USP33, UST, UTRN, VAMP2, VAV2, VAV3, VDR, VEGFA, VENTX, VGF, VIP, VPS25, VPS35, VPS36, VPS45, VPS51, VPS52, VPS53, VRK3, VTI1A, WDR24, WNK4, WNT11, WNT2B, WNT8A, WWOX, WWP1, WWTR1, XRCC5, XYLT2, YWHAE, ZBTB17, ZMYND19, ZNF205, ZNF213, ZNF302, ZNF34, ZNF398, ZNF415, ZNF425, ZNF430, ZNF432, ZNF442, ZNF460, ZNF473, ZNF543, ZNF577, ZNF614, ZNF641, ZNF649, ZNF675, ZNF677, ZNF737, ZNF771, ZNF786, ZNF799, ZNF804B, ZSWIM8, ZYG11B

Column: mmc3.xlsx-S_Table_13-Unnamed_6
Genes (689): ABCB1, ABL2, ABLIM1, ACACA, ACSL3, ACTL6B, ADAM12, ADAM8, ADAMTS16, ADAMTS20, ADAMTS8, ADAMTSL1, AGAP2, AHR, AKAP13, AKAP6, ALAD, ALCAM, ALDH9A1, ALPL, ANK3, ANKS1B, ANO10, ANO4, ANXA1, AP2A1, APEX1, APOE, AQP3, ARAP2, ARFGAP2, ARG1, ARHGAP1, ARHGAP15, ARHGAP24, ARHGEF10, ARHGEF10L, ARHGEF16, ARHGEF2, ARHGEF26, ARHGEF3, ARL2, ARNT2, ARPC4, ARRB1, ASIC2, ATF2, ATP10A, ATP1B3, ATP6V1B1, ATP6V1C2, AVP, B3GAT1, B4GALT5, BAIAP2L1, BCL2L1, BCR, BHMT2, BLK, BMAL1, BRAF, BTRC, C1GALT1, C2, C3, C4A, C4B, C8B, CABLES1, CACNA1A, CACNA1C, CACNA1D, CACNA1G, CACNA2D3, CACNB2, CACNG4, CADM3, CALCRL, CALM3, CALML6, CAMK1, CAMK2G, CASC3, CASP7, CAT, CAV1, CCL5, CCNG2, CCNT2, CD2, CD40, CD47, CD55, CD82, CD96, CDC25C, CDH12, CDH13, CDH18, CDH4, CDH5, CDK4, CDK6, CDKN1C, CENPF, CFB, CFHR2, CFHR4, CGB5, CGB8, CHN2, CHP2, CHRM3, CHRM4, CHST11, CHST4, CKAP5, CLASP1, CLCA1, CLCA4, CLDN11, CLDN15, CNTN6, CNTNAP2, COL11A1, COL14A1, COL21A1, COL22A1, COL23A1, COL24A1, COL25A1, COL2A1, COL4A1, COL4A2, COL4A3, COL5A3, COL8A1, CORIN, COX4I2, COX6B2, COXFA4, CPA3, CPSF7, CR2, CREB3L1, CREB5, CREBBP, CRH, CRIM1, CSF2RB, CSNK2B, CSPG4, CTNNA2, CTNNA3, CTNND2, CTSB, CTSL, CXCL1, CYCS, CYP11A1, CYP21A2, CYP24A1, CYP26B1, CYP27B1, CYP4B1, CYP8B1, DAB1, DAZL, DBNL, DCC, DDB2, DEK, DGKZ, DKK1, DLC1, DLG2, DLGAP1, DMRT1, DNM3, DOCK1, DOCK10, DOCK2, DOCK4, DOCK8, DSCAM, DSCAML1, E2F2, EARS2, EFNA1, EFNA3, EFNA4, EFNA5, EGFR, EHD1, EIF2S2, EIF4EBP2, ELMO1, ELOVL4, EPHA8, EPHB1, EPHB4, EPHB6, ERBB4, ESPL1, ESR1, ETS1, ETS2, EXOC2, EXOC3, F13A1, FAM20C, FAU, FBN2, FGF1, FGF12, FGF14, FGF3, FGF7, FGG, FLI1, FMOD, FNTB, FOS, FOXD1, FOXO3, FTMT, FZD1, FZD3, FZR1, GAB1, GABBR2, GABRA1, GABRB1, GABRG2, GADD45A, GALNT1, GALNT12, GALNT13, GALNT15, GALNT18, GALNT3, GALNT6, GALNTL6, GDF5, GGT1, GH1, GHR, GLI3, GLRA1, GLRA3, GNB2, GNG5, GNLY, GPC2, GPC5, GPC6, GPI, GRIA2, GRIK2, GRIK4, GRIN2A, GRIN2B, GRIP1, GRM7, GRM8, GSTK1, GSTO1, GUCA1A, GUSB, HCST, HDAC3, HDAC4, HDAC9, HLA-B, HLA-C, HLA-DMA, HLA-DMB, HLA-DOA, HLA-DPA1, HLA-DPB1, HLA-DQB1, HLA-DRB1, HLA-E, HMGA1, HMGB2, HOXD11, HS3ST4, HS3ST5, HS6ST3, HSD3B1, HSPA1A, HSPA1B, HSPA1L, HTR2B, HTRA1, ID1, IFNAR1, IFNG, IGF1R, IL12B, IL17A, IL7, IL9, INSR, ITGA6, ITGA8, ITGA9, ITGAX, ITPR1, ITPR2, KALRN, KAZN, KCNAB2, KCNB2, KCND3, KCNE4, KCNIP1, KCNIP4, KCNK2, KCNK6, KCNMA1, KCNQ1, KCNQ3, KCNS3, KDM4C, KIF16B, KIF18B, KIF26B, KIF5A, KIRREL3, KIT, KLF4, KLK7, KLK8, KLKB1, KRT23, KRT38, KRT39, KRT40, KRT71, KRT72, KRT74, KRT8, KRT83, KRT86, KRTAP1-5, KRTAP10-10, KRTAP10-4, KRTAP10-9, KRTAP12-1, KRTAP12-2, KRTAP3-2, KRTAP3-3, KRTAP5-6, KRTAP8-1, KSR2, LAMA1, LAT, LCK, LEPR, LGR5, LILRA1, LILRA2, LILRB1, LIN7B, LIPK, LIPN, LMO7, LOXL1, LPAR2, LRAT, LRFN4, LRP4, LRRC4C, LRRTM4, LTBP1, MAD1L1, MADCAM1, MAFB, MAGI2, MAML2, MAP2K4, MAPK1, MAPK10, MAPK9, MCOLN2, MED25, MED27, MED6, MED7, MEF2C, MET, MGST2, MICA, MSX2, MUC16, MYBPC3, MYC, MYLK3, MYO10, MYRIP, NAT1, NBEA, NCALD, NCAM2, NCOR2, NDST2, NDUFA10, NDUFA8, NDUFAB1, NDUFB2, NDUFB9, NDUFS1, NDUFS3, NDUFV1, NEDD4, NEDD4L, NEGR1, NFE2L2, NFKB2, NFYC, NLGN1, NODAL, NOS2, NOTCH2, NOX3, NR1H3, NRG1, NRG3, NRXN1, NRXN3, NTRK1, NUMB, OPRM1, OSCAR, PABPC1, PAK4, PARP1, PARVB, PAX2, PAX8, PCSK6, PDCD1LG2, PDE10A, PDE11A, PDE1C, PDE4D, PDE8A, PDGFC, PDGFD, PDGFRA, PDGFRB, PDX1, PEBP1, PECR, PERP, PGM5, PGR, PHF21A, PIAS1, PIK3CG, PILRA, PILRB, PIP4K2C, PIP5K1C, PKIG, PKLR, PKP1, PKP4, PLA2G2C, PLA2G2F, PLA2G4A, PLA2G7, PLCB1, PLCG2, PLEKHG1, PLEKHG4, PLOD3, PLXNB2, POMGNT1, PON1, PON2, POU5F1, PPA1, PPARD, PPARGC1A, PPFIA3, PPL, PPM1F, PPP1R14A, PPP2CA, PPP2R5B, PPP3CA, PPP3R1, PRB1, PREX2, PRKAG2, PRKAR2B, PRKCA, PRKCE, PRKCH, PRKD1, PRKG1, PROM1, PSMA2, PSMB3, PSMC2, PSMC5, PSMD1, PSMD11, PSMD13, PSMD14, PSMD4, PSMD5, PSMD8, PSME3, PTGS2, PTK2B, PTPRD, PTPRM, PTPRO, PTPRS, PUM2, RAB11FIP2, RAD51, RAD51B, RAET1E, RAF1, RAG2, RAN, RARA, RARB, RASGRP4, RB1, RBL2, RBPJ, RCE1, RELN, RFXANK, RGL2, RGS17, RGS6, RGS7, RHOBTB2, RHOT2, ROBO1, ROBO2, ROCK1, ROR2, RORA, RPL22L1, RPL37A, RPS18, RPS20, RPS6KA2, RPS9, RPTOR, RUNX1, RUNX1T1, RUNX3, RYR2, RYR3, S100A9, SCN2B, SCN4B, SCUBE1, SDC1, SDHA, SDHD, SDK1, SDK2, SEC11C, SELL, SEMA3A, SEMA3E, SEMA5A, SENP1, SERPINE1, SERPING1, SFN, SGCD, SGCG, SGK1, SH3GL3, SHANK2, SHC2, SHC3, SIGLEC11, SKP1, SLC8A1, SLIT3, SMARCA4, SMPD2, SOSTDC1, SOX5, SP3, SPHKAP, SPI1, SPINK5, SPOCK3, SPRED2, SPRED3, SPTBN2, SRGAP2, SRGAP3, ST6GALNAC3, STAM2, STAMBP, STAT1, STAT3, STAT5A, STAT5B, STUB1, STX2, STXBP1, SULT6B1, SYK, SYN3, SYNGAP1, SYNPO, TAS2R14, TAS2R19, TAS2R20, TAS2R30, TAS2R31, TAS2R41, TAS2R42, TAS2R43, TAS2R46, TAS2R50, TBC1D1, TCF12, TCF7, TGS1, THRB, THSD1, THSD4, THSD7A, THSD7B, TIAM1, TIAM2, TJP1, TLL1, TNFRSF13B, TNR, TP63, TRAF1, TREM2, TREML1, TRPM3, TRPV5, TRPV6, TSC2, TSPO, TYROBP, UBXN11, UCN, UGT1A1, UGT1A10, UGT1A3, UGT1A4, UGT1A5, UGT1A6, UGT1A7, UGT1A8, UGT1A9, UNC5C, UNG, UPP2, UQCRQ, USP33, UTRN, VAMP2, VAV2, VAV3, VDR, VEGFA, VPS45, WNK4, WNT11, WNT2B, WNT8A, WWOX, WWP1, WWTR1, XRCC5, XYLT2, ZBTB17, ZSWIM8
